Paper: PMC13651484
Source: Rummagene, which extracts columns of genes from supplementary tables. Genes are given as human symbols even where the study used another organism, and not in the table's order.

Column: mmc1.docx-2-Primer_sequences_for_RT-qPCR_analysis_of_cell_culture_samples_HT29_and_HepG2_cell_lines
Genes (5): CDO1, CYP3A4, FGF19, NR1H4, TBP
